Paper: PMC10318759
Gene lists read by software from the paper's tables and supplementary files (Rummagene). Names were converted to human gene symbols, whatever the organism studied; row order is not kept.

Column: 12944_2023_1866_MOESM1_ESM.xlsx-Sheet1-LMRGs
Caption: Supplementary Material 1
Genes (711): AACS, ABCA1, ABCB11, ABCB4, ABCC3, ABCD1, ABHD3, ABHD4, ABHD5, ACAA1, ACAA2, ACACA, ACACB, ACAD10, ACADL, ACADM, ACADS, ACADSB, ACADVL, ACAT1, ACAT2, ACBD4, ACBD5, ACBD6, ACER1, ACER3, ACHE, ACLY, ACOT11, ACOT12, ACOT13, ACOT4, ACOT7, ACOT8, ACOT9, ACOX1, ACOX2, ACOX3, ACP6, ACSBG1, ACSBG2, ACSF2, ACSF3, ACSL1, ACSL3, ACSL5, ACSL6, ACSM3, ACSS3, ADH1A, ADH1B, ADH1C, ADH4, ADH5, ADH6, ADH7, ADIPOQ, ADIRF, ADPRM, AGK, AGPAT1, AGPAT2, AGPAT3, AGPAT4, AGPAT5, AGPS, AGT, AHR, AHRR, AKR1A1, AKR1B1, AKR1C1, AKR1C3, AKR1C4, AKR1D1, ALAS1, ALB, ALDH1B1, ALDH2, ALDH3A2, ALDH3B1, ALDH3B2, ALDH7A1, ALDH9A1, ALOX12, ALOX12B, ALOX15, ALOX15B, ALOX5, ALOX5AP, ALOXE3, ALPI, ANGPTL4, ANKRD1, APOA1, APOA2, APOA5, ARF1, ARF3, ARNT, ARNT2, ARSA, ARSB, ARSD, ARSF, ARSG, ARSI, ARSJ, ARSK, ARV1, ASAH1, AWAT1, B3GALNT1, B4GALNT1, BAAT, BCHE, BDH1, BDH2, BMAL1, BMX, CAV1, CBR1, CBR4, CCNC, CCND3, CD36, CDIPT, CDK19, CDK4, CDK8, CDS1, CDS2, CEBPA, CEBPB, CEBPD, CEL, CEPT1, CERK, CERS2, CERS3, CERS4, CERS5, CERS6, CGA, CH25H, CHAT, CHD9, CHKA, CHPT1, CIDEA, CIDEC, CLOCK, CPNE1, CPNE3, CPNE6, CPNE7, CPT1A, CPT1C, CPT2, CPTP, CRAT, CREBBP, CRLS1, CROT, CSNK1G2, CSNK2A1, CSNK2A2, CSNK2B, CTSA, CUBN, CYP11A1, CYP11B1, CYP11B2, CYP17A1, CYP19A1, CYP1A1, CYP1A2, CYP1B1, CYP24A1, CYP27A1, CYP27B1, CYP2C19, CYP2C8, CYP2C9, CYP2E1, CYP2J2, CYP2R1, CYP2U1, CYP39A1, CYP3A4, CYP46A1, CYP4B1, CYP4F11, CYP4F2, CYP4F22, CYP4F8, CYP7A1, CYP7B1, CYP8B1, DBI, DDHD1, DDHD2, DECR1, DECR2, DEGS1, DGAT1, DGAT2, DGKA, DGKB, DGKD, DGKE, DGKG, DGKH, DGKI, DGKQ, DGKZ, DHCR24, DHCR7, DHRS7B, DPEP1, DPEP2, DPEP3, EBF1, EBP, ECHS1, ECI1, ECI2, EGR2, EHHADH, ELOVL2, ELOVL3, ELOVL4, ELOVL5, ELOVL6, ELOVL7, ENPP6, ENPP7, EP300, EPHX2, ESRRA, ESYT1, ESYT2, ESYT3, ETNK1, ETNK2, ETNPPL, FA2H, FAAH, FAAH2, FABP1, FABP2, FABP3, FABP4, FABP6, FABP7, FADS2, FAM120B, FAR1, FAR2, FASN, FDFT1, FDPS, FDX1, FDXR, FHL2, FIG4, FITM1, FITM2, G0S2, GALC, GBA2, GC, GCDH, GDE1, GDPD1, GDPD3, GDPD5, GGPS1, GGT5, GK, GK2, GLA, GLB1L, GLIPR1, GLTP, GLYCTK, GM2A, GNPAT, GPAM, GPCPD1, GPD1, GPD1L, GPD2, GPS2, GPX2, GPX4, GRHL1, GSTM4, HACL1, HADH, HADHA, HADHB, HAO2, HDAC3, HELZ2, HEXA, HEXB, HILPDA, HMGCL, HMGCLL1, HMGCR, HMGCS1, HMGCS2, HPGD, HPGDS, HSD11B1, HSD11B2, HSD17B1, HSD17B11, HSD17B12, HSD17B14, HSD17B2, HSD17B3, HSD17B4, HSD17B8, HSD3B1, HSD3B2, HSD3B7, IDI1, IDI2, INPP4A, INPP4B, INPP5D, INPP5E, INPP5F, INPP5J, INPP5K, INPPL1, INSIG1, INSIG2, KDSR, KLF4, KLF5, KPNB1, LBR, LCAT, LCLAT1, LDLRAP1, LEP, LGMN, LIPC, LIPE, LIPF, LIPG, LIPH, LIPI, LPCAT1, LPCAT2, LPCAT3, LPCAT4, LPGAT1, LPIN1, LPIN2, LPL, LRP2, LSS, LTC4S, LYPLA1, LYPLA2, MAPKAPK2, MBOAT1, MBOAT2, MBOAT7, MBTPS1, MBTPS2, MCAT, MCEE, ME1, MECR, MED1, MED10, MED11, MED12, MED13, MED13L, MED14, MED15, MED16, MED17, MED19, MED20, MED22, MED23, MED24, MED25, MED26, MED27, MED28, MED29, MED30, MED31, MED4, MED6, MED7, MED8, MED9, MFSD2A, MGLL, MID1IP1, MLYCD, MMAA, MOGAT1, MOGAT2, MOGAT3, MORC2, MSMO1, MTF1, MTM1, MTMR1, MTMR10, MTMR12, MTMR14, MTMR2, MTMR3, MTMR4, MTMR6, MTMR7, MTMR9, MVD, MVK, NCOA1, NCOA2, NCOA3, NCOA6, NCOR1, NCOR2, NDUFAB1, NEU1, NEU2, NEU3, NEU4, NFKB1, NFYA, NFYB, NFYC, NPAS2, NR1H2, NR1H3, NR1H4, NR2F2, NRF1, NSDHL, NUDT19, NUDT7, OCRL, OLAH, ORMDL1, ORMDL2, ORMDL3, OSBP, OSBPL10, OSBPL1A, OSBPL2, OSBPL3, OSBPL5, OSBPL6, OSBPL7, OSBPL8, OSBPL9, OXCT1, PCCA, PCCB, PCK1, PCTP, PCYT1A, PCYT1B, PCYT2, PECR, PEMT, PEX11A, PGS1, PHOSPHO1, PHYH, PI4K2A, PI4KB, PIAS4, PIK3C2A, PIK3C2B, PIK3C2G, PIK3C3, PIK3CA, PIK3CB, PIK3CD, PIK3CG, PIK3R1, PIK3R2, PIK3R3, PIK3R4, PIK3R5, PIK3R6, PIKFYVE, PIP4K2A, PIP4K2B, PIP4K2C, PIP5K1A, PIP5K1B, PIP5K1C, PITPNB, PITPNM1, PITPNM2, PITPNM3, PLA1A, PLA2G12A, PLA2G12B, PLA2G15, PLA2G1B, PLA2G2A, PLA2G2D, PLA2G2E, PLA2G2F, PLA2G3, PLA2G4A, PLA2G4C, PLA2G4F, PLA2G5, PLA2G6, PLA2R1, PLB1, PLBD1, PLD1, PLD2, PLD3, PLD4, PLD6, PLEKHA1, PLEKHA2, PLEKHA3, PLEKHA4, PLEKHA5, PLEKHA6, PLEKHA8, PLIN1, PLIN2, PLIN3, PMVK, PNLIP, PNLIPRP1, PNLIPRP2, PNPLA2, PNPLA3, PNPLA4, PNPLA5, PNPLA6, PNPLA7, PNPLA8, POMC, PON1, PON2, PON3, PPARA, PPARD, PPARG, PPARGC1A, PPARGC1B, PPM1L, PPP1CA, PPP1CB, PPP1CC, PPT1, PRKAA2, PRKAB2, PRKACA, PRKACB, PRKACG, PRKAG2, PRKD1, PRKD2, PRKD3, PSAP, PTDSS1, PTDSS2, PTEN, PTGDS, PTGES, PTGES2, PTGES3, PTGIS, PTGR1, PTGR2, PTGS1, PTGS2, PTPMT1, PTPN13, RAB14, RAB5A, RAN, RELA, RGL1, RORA, RUFY1, RXRA, RXRB, SACM1L, SAMD8, SAR1B, SBF1, SBF2, SC5D, SCAP, SCD, SCD5, SCP2, SEC23A, SEC24A, SEC24B, SEC24C, SEC24D, SERPINA6, SGMS1, SGMS2, SGPL1, SGPP1, SGPP2, SIN3A, SIN3B, SLC10A1, SLC10A2, SLC22A5, SLC25A1, SLC25A17, SLC25A20, SLC27A1, SLC27A2, SLC27A3, SLC27A5, SLC2A4, SLC44A1, SLC44A2, SLC44A3, SLC44A4, SLC44A5, SLC51A, SLC51B, SLCO1A2, SLCO1B1, SLCO1B3, SMARCD3, SMPD1, SMPD2, SMPD3, SP1, SPHK1, SPHK2, SPNS2, SPTLC1, SPTLC2, SPTLC3, SPTSSA, SPTSSB, SQLE, SRD5A1, SRD5A2, SRD5A3, SREBF1, SREBF2, STAR, STARD10, STARD3, STARD3NL, STARD4, STARD5, STARD6, STARD7, STS, SULT2A1, SUMF1, SUMF2, SYNJ1, SYNJ2, TBL1X, TBL1XR1, TBXAS1, TECRL, TGFB1, TGS1, THEM4, THRAP3, THRSP, TIAM2, TIPE1, TIPE2, TM7SF2, TMEM86B, TNF, TNFAIP8, TNFRSF21, TPTE, TRIB3, TSPO, TXNRD1, UBE2I, UGCG, UGT8, VAC14, VAPA, VAPB, VDR, WNT1, WNT10B, ZNF467, ZNF638

Column: 12944_2023_1866_MOESM1_ESM.xlsx-Sheet1-Differentially_expressed_LMRGs
Caption: Supplementary Material 1
Genes (149): ABCB11, ABCC3, ABHD3, ACAA1, ACAA2, ACADM, ACADS, ACADSB, ACADVL, ACAT1, ACLY, ACOT13, ACOT4, ACSF2, ACSL6, ACSM3, ADH1A, ADH1B, ADH1C, ADH6, AGT, AKR1C1, AKR1C3, AKR1C4, ANGPTL4, ARNT2, ARSA, ARV1, BCHE, BDH1, BDH2, BMX, CAV1, CD36, CDK4, CDS1, CEBPB, CEL, CERK, CHPT1, CIDEC, CPNE1, CPT1C, CPT2, CROT, CTSA, CYP27A1, CYP2J2, CYP3A4, DECR1, DEGS1, DGAT2, DGKA, DHCR7, DPEP1, DPEP2, ECI2, ELOVL5, ELOVL6, EPHX2, FABP1, FABP2, FABP3, FABP6, FASN, G0S2, GBA2, GDPD3, GDPD5, GLA, GLIPR1, GLTP, GPCPD1, GPD1L, GSTM4, HADH, HADHA, HADHB, HILPDA, HMGCL, HMGCS2, HPGD, HPGDS, HSD11B2, HSD17B11, HSD17B2, HSD17B8, INSIG1, KLF4, LEP, LIPC, LIPG, LIPH, LPCAT4, LPGAT1, LTC4S, MBOAT1, MGLL, MID1IP1, MOGAT2, MORC2, MTM1, NEU4, NUDT7, OSBPL1A, OSBPL3, PCK1, PCTP, PEX11A, PHYH, PIK3CG, PIK3R5, PIP5K1B, PLA2G3, PLD1, PLEKHA4, PNLIPRP2, PNPLA3, PPARGC1A, PPP1CB, PRKAA2, PRKACB, PTGES, PTGR2, PTGS2, RAN, RGL1, SCD, SCP2, SLC22A5, SLC25A20, SLC27A2, SLC27A5, SLC44A1, SLC44A3, SLC44A4, SLC51B, SLCO1B3, SMPD1, SMPD3, SPHK1, SPTLC3, SQLE, STARD10, TBXAS1, TIPE2, TRIB3, UBE2I, VDR
